Paper: PMC12073852
Gene lists read by software from the paper's tables and supplementary files (Rummagene). Names were converted to human gene symbols, whatever the organism studied; row order is not kept.

Column: txd-11-e1770-s001.pdf-3-Gene_name
Genes (8): ATF3 NFKB1 ACTB CXCL8 GAPDH NFKBIA NFKB2 DDIT3
